Paper: PMC9468827
Source: Rummagene, which extracts columns of genes from supplementary tables. Genes are given as human symbols even where the study used another organism, and not in the table's order.

Column: Table1.XLSX-GSE45161-GSE45161-R-up
Caption: Click here for additional data file
Genes (715): NT5E, SOD2, ABHD13, KRT1, NNMT, CFH, FAR2, ATP6V1E1, PLEKHA2, PKIB, EMP3, YWHAZ, A2M, HAUS6, FKBP11, NFIA, CBFB, TRAF3IP2, ARPC1A, SEMA3E, DOCK10, HSPA5, NAA50, BATF2, ZNF587, CTSO, IFITM1, TNFRSF10B, PCYOX1, CDKAL1, PLK4, GNMT, ECHDC1, PSMB8, CXCL11, KLF2, BMAL2, DMRTC2, IDI1, OR52A1, CKM, SDC4, HTRA4, ZSCAN5A, GNG12, S100A6, SUSD6, LPAR6, UBXN4, TRIT1, TMPO, ISG20, XRN1, RECQL, STAT3, CHUK, RCAN1, TRAM1, NIPSNAP3A, SSR3, SUMO3, SULT1B1, TAPBPL, TRIM23, ARFIP1, NEDD9, SVIP, IFIH1, SEMA6D, AGK, MSN, TMEM200A, PPP1R1C, DUSP10, IFIT3, OCIAD2, RGS17, IGFLR1, IGFL1, SLC15A3, AKAP12, APOBEC3G, CD1A, SAMD9L, RIC1, ABHD18, ANKDD1A, JCHAIN, TAP2, APH1B, SLC4A4, PHLDA2, ZNF568, DNASE2B, GBP4, LIN7C, DEGS1, SYNE3, TNFRSF14, TRUB1, SLC15A2, MED10, KBTBD2, PGGT1B, RPS27L, NAMPT, IFI6, RTP4, HSPA13, DIRAS3, STK17B, CDV3, HERC6, RDH12, SELENOT, SCGB3A2, SLC22A4, P4HA2, DYNLT3, ZNF25, TCERG1L, IPCEF1, EPHA3, GADD45B, RB1, FYTTD1, FKBP5, GAS2L3, RAB8B, URI1, HLA-F, CXCL10, ARFGEF3, ANXA7, APOL4, ZNF85, CHRNA9, TTC32, ANXA1, OR10H3, ERVFRD-1, AQP1, FGF1, RUFY2, TMEM100, GSN, PLSCR4, MDM4, PSME4, ATG12, THRAP3, MEP1A, SLC25A18, ART4, RGS2, PBLD, CLIC2, ZNF365, POLR3G, LANCL2, TENT2, HSPA9, EYA3, IFI44, KCNRG, ADAM17, ARSL, IRF9, NFE2L2, NPVF, NAPA, BACH1, GLUD1, CFB, FAS, PDE4B, DHRS1, LLPH, CMPK2, GEM, CASD1, GBP3, PPP4R2, HLA-B, CASP1, SQOR, PLSCR1, CD274, WDR26, RIGI, TMED10, GC, NRAS, PPP1R2, DNAH6, AK2, OR5P2, EXOSC6, KPNA5, RBM25, ASPHD2, CLSTN2, HPS3, HLA-DPB1, TBL1XR1, APOBEC3B, GRB10, PDSS1, CD46, IP6K3, ACBD3, C1S, CTBS, ELF1, LRGUK, PKM, GRIK3, MCM4, EEF2K, ENC1, ALDH8A1, PSTPIP1, ATAD5, SPARC, ANXA10, SS18, TANK, PLAC1, HMGCS1, HLA-DPA1, IYD, GFM1, RBIS, SOD3, PDK1, ARL2BP, BROX, OPA1, IDNK, CCSAP, YES1, ACTR2, TRIM22, NECAB1, DAZAP2, LYSMD3, CNOT8, C1R, INTS6L, NEDD1, TM4SF1, UTS2B, SPECC1, CBLL1, BCL2L13, GFPT1, SLC16A1, B4GALT6, IRGM, MGAT4C, VRK1, RHOU, RAB20, PIK3CB, CTHRC1, SLC39A6, MICALL2, TNFSF10, OPTN, RDX, GUK1, SLC39A9, TAS2R39, KRT77, IL15RA, PHLDA1, SCRG1, RSAD2, RHBDD2, NFE2, SRGN, ZNF366, ID1, ARMCX5, BMPR1B, UFL1, MTMR11, CCNA2, PMAIP1, CDC27, STON2, ZFAND4, FOSL1, MTBP, TAS2R1, BTN1A1, MCUB, ITGA3, NOS2, APOL1, CA2, BUD23, RIOK3, SLCO1C1, RRM2B, IFNA10, IMPACT, CLIC4, LMAN1, RAB27A, WDR49, MYLK4, TCIRG1, TBK1, HNRNPC, LIG4, S100B, SERHL2, PDGFC, SNX8, ZNF471, PGD, MS4A5, FUS, HLA-DRB1, FZD6, SENP2, RPL39L, CAST, DCUN1D1, OAS2, ECM1, IFI35, PPP3R1, GCH1, NLRC5, CALU, ADAM10, SGCB, SCP2, CDH2, DNAI3, ATP6V1A, IFI27, IREB2, TMT1A, GDF15, GAS7, UBE2L6, IQCB1, DHX9, AKR1B10, TEX12, PAK1IP1, FCN2, PLA1A, FDFT1, NUBP1, ZBTB6, CEP55, GLRX, ZNF22, UFM1, C1D, PSMB9, LOXL1, CIRBP, HECTD2, MYRFL, SPPL2A, SLC66A3, RHPN2, TNFSF13B, ERAP1, HOOK3, LDLR, MR1, PHF14, SMR3A, MSMO1, CDC42SE2, SPINK5, NXPE3, TRIM69, CMTM1, CPNE3, IRF1, REEP3, SPATA6, YKT6, BCL7B, GBP1, AP1AR, WARS1, GSR, DHCR24, MBNL1, MRPL30, SNX4, RHOJ, MUC15, IDO1, NEXN, MX1, IFI30, RASSF4, PI4K2B, CPB1, PARP14, APOL3, GBP5, IL12B, MAP3K7, S100A4, LIMD1, PPTC7, GSTK1, THBS1, IL32, ARF6, DPP8, ACSL5, CA13, DDIT4, LEFTY2, HLA-DMA, GTPBP10, GZMH, CALML4, CXCL2, MAGT1, CNOT7, COQ10B, DUSP12, ASPH, GULP1, CCNE2, PARP9, SLC25A16, MVP, CDK9, F8, GPR83, MUC12, ADAM9, ZEB1, PSMB10, DHCR7, ATP6V0A2, WDR41, ART3, SYNCRIP, TAP1, ZNF440, SLC67A1, AKIRIN2, SPRYD7, MIOX, C5orf22, SLC36A4, GAB1, UST, FUCA2, TMEM158, ANLN, APOL6, EPSTI1, PLLP, NIPSNAP3B, PLEKHF2, PLAAT3, TSPO, ZNF277, PRRG4, ACP1, PLD5, ZNF195, CLCA4, IL18BP, ARMC8, CRIM1, SMC3, JAK2, PRRX1, IDE, PPP4C, IFI16, MLKL, HSD17B2, NEBL, VAMP3, NUCB1, IGF2BP2, SPOCD1, SAMHD1, ITGA8, LGALS3BP, KIR2DL1, TWSG1, ITK, S100A2, SNX13, SLC20A2, WDFY1, ZNF655, SEC61A1, IDH3A, C2CD4A, TAAR1, SLC25A32, ZC3H12C, RBM3, TMEM167B, ASS1, SUPT16H, EIF5A2, CYP2C19, BTC, DDA1, LIPC, CHST11, GCFC2, TBC1D22A, STRN, TMX1, LATS1, NMI, PNPLA1, E2F7, PDLIM4, LEMD1, CCDC47, IL12A, DNAJC17, EMP2, CCT6B, LY96, CLPX, SSX2IP, CRISPLD1, C4orf33, CCDC138, SDE2, ARHGAP12, MCL1, BMPR1A, VAMP5, EXOC6, NETO2, SLC33A1, LGALS8, PSME1, KLHL41, LRIF1, C6orf62, HOXA13, LIN54, BATF3, CDC37L1, GPATCH11, TMED2, COL6A3, GLIS3, RAMP1, CDC42EP5, ATP6V1B2, TMOD3, WDR76, STAT1, SEMA3A, RARRES1, RND3, CX3CL1, IFI44L, SRRM1, UTRN, IL15, PLIN3, PSPC1, NQO1, VMA22, VPS13C, SWAP70, ACP5, KCNE4, GPR65, CHRAC1, NCOR2, GABRR1, HLA-DRA, SHOC2, RLIM, GFAP, HLA-C, ASF1A, AK3, C1QTNF2, SLC30A7, TATDN3, PIGL, CD74, TNRC6C, PCDHB4, TNFAIP8, IFITM2, SLC25A46, SLC38A2, CTDSPL2, MASTL, ANKRD10, CORO1C, CIART, INSIG1, ETV1, SCARB2, ATG14, MT1X, CPEB2, RAPGEF6, IGSF11, CLU, THUMPD2, UPP1, MTMR12, CUL2, RBM46, OASL, GABPB2, RNF38, PHC3, PHTF2, LGMN, ASCC1, ZMAT3, IRAK4, LRRTM2, AIM2, TAPBP, CDH19, CFAP47, LY6E, PRIM2, AFAP1L2, IFIT2, SLC25A40, SPOPL, TSC22D3, USP16, ANKRD13C, VAMP8, BHLHE41, ERAP2, SERPING1, TNC, MYO5B, CTSS, UBXN2A, UEVLD, NRP1, GLRA2, SPP1, ZNF763, HMGB1, SERPINI2, HYCC1, CXCL9, PLAAT4, PLOD2, COG3, B3GNT2, ZP4, POLR1F, GSTM4, ZDHHC13, VXN, CDC40, ISG15, CD164, GBP2, CTNNA1, NAPG, EDNRB, ICAM1, MAFF, CCNYL1, RHBDF2, ARL4C, MAT2A, CENPU, FYRD1, BTBD1, NPC2, MAP3K7CL, PTP4A1, DHRS7, BST2, NXF3, LECT2, PIGB, CXorf38, CYP4A11, DNA2, SKP2, CAB39L, S100A13, FRK, OSMR, UBD, B4GALNT2, SLC18B1, AKIRIN1, LAP3, FZD5, APLP2, ZIC5

Column: Table1.XLSX-GSE45161-GSE45161-R-down
Caption: Click here for additional data file
Genes (556): ATP1A2, CORO1A, AHSA1, TC2N, OMA1, FOXC1, P2RX5, AGO3, DROSHA, RNF208, ZNF528, HSPA1B, RCBTB2, VSNL1, GATAD2B, TMEM116, LRP4, YEATS2, SHANK3, RNF20, BEND6, LRRN3, SH3RF3, MID1IP1, MBNL2, MAPT, SCN1B, CSNK2A2, ACTC1, SALL2, CCS, YPEL3, SIN3B, SLC1A3, GLT8D1, SCG3, ARK2C, ADGRB3, TTR, LRP11, CARNMT1, CMKLR2, NAPEPLD, ACSL3, SF3B3, NUDT11, RSAD1, FKBP4, PANK1, SEMA4C, SRGAP3, ADGRA1, ASPHD1, NUP88, CLEC12A, CAND2, CPE, PTPRZ1, CHST7, ENOX1, ABCA8, CPNE4, TNNT2, METTL1, LRRN2, ZFP41, C2orf42, TTC9B, TJP2, ZNF827, EN1, LINGO1, SLC35B3, HOMER1, RNF175, PCOLCE2, NEFM, ABCC5, PPM1E, ZNF610, SLC35A1, TEKT4, H2AC11, PPP2R2B, SUGP2, CELSR3, CPS1, INTS4, DALRD3, MINK1, SORL1, PLP1, STRBP, CAMTA2, BRD3, APCDD1, TBC1D32, UPF3B, SCAP, ZNF239, LDB2, PHACTR1, NGLY1, RPL5, UNC79, PCDH19, PEX6, RETREG1, GJA1, PAK3, HIBCH, RECK, TPSAB1, GKAP1, FOXA1, R3HDM2, ASPNAT, GABRB1, RAP1GAP, SLC24A3, KBTBD6, STEAP1, RBFOX1, CELF4, ATP7B, TM7SF3, ALG13, ZIC1, NIT1, THAP2, ZSCAN26, FAHD2A, CHORDC1, MPPED2, NKX3-2, KIF5A, UTF1, ACYP1, ADRB1, DLC1, ATXN7L3, PITX2, WDR77, SYBU, ZNF692, ZNF285, KHDC1, QTGAL, SMAD7, ASNS, SCRIB, CHGB, GTF2H4, GPR158, DENND4B, C1QTNF4, NCAN, SIX3, RIMS2, SLC2A10, RAI14, CSAD, ABCC10, NEK4, MAGEH1, TMEFF2, NEFL, RALGAPA1, MRM1, CCDC102B, ARHGEF25, GALNTL5, TOX3, NDRG1, MAB21L2, CDK5R1, PCDH8, STARD10, FGF13, EED, NEUROD6, PPID, NFIX, EVL, PLCL2, PTPRD, DMTF1, H4C3, NRXN2, CITED2, TUBA3C, POMT1, DSCC1, TMOD2, TBR1, TRO, PLK2, SHD, ZNF142, LHX8, TRIM28, HBG2, FHIP1B, FANCG, RNF130, TMEM79, LRRCC1, CSGALNACT1, PDGFA, NICN1, DNMT1, TP53BP1, LGI1, ZNF423, SNRNP200, VLDLR, CAD, MEN1, POLR3D, ZNF573, EFNA3, IER5L, HSD17B6, SLC47A1, BBS9, ENHO, TENM2, PELI2, PPIL6, CNPY1, SERPINE2, XYLT1, PORCN, MSL1, ZEB2, VPS52, RBM10, CAMK2N1, H2BC5, LRRC4C, PPME1, SRBD1, PRPF8, EIF4A2, NPW, TAC1, ST3GAL6, MNX1, ZNF462, STXBP1, ALG6, MAN1C1, C12orf60, UNC5A, SPAG5, WDTC1, KLHDC9, LNX2, OLFM1, PMS1, MYH10, PODXL2, DLX1, C1orf50, MYO10, SREBF1, TPT1, LUC7L3, SYNGR3, GSX1, DARS2, KCNA3, POLR1A, BRPF1, MYLIP, PURG, PAN2, VAMP2, KPNB1, BEX1, LRRC4, OMG, INTS8, CLK2, FGF14, SHPRH, SRSF7, STMN2, PPFIBP2, PCSK5, ELAVL2, TPST2, METTL3, RBM4B, PTEN, SSBP3, TTI1, SPRY4, KCTD1, MIER2, PACSIN3, OSCP1, CACNG8, ABCA5, ALMS1, STMN3, NR1D1, SIRT5, RNF44, NMU, SMARCC2, PLPPR4, FBXW7, KHDRBS3, PP2D1, NPTXR, ZNF248, PCDH10, STK39, EIF2B4, ZNF442, BRD8, ABCA3, CHCHD10, ASTN2, KIAA1549, NEFH, KCNN2, CDH10, USP6, SPG7, BASP1, PIR, PCK2, DNAJB2, BMAL1, CTTNBP2, MYH7, LARS2, F12, MANEAL, ZNF706, FIRRM, PBX1, TTC7B, PURA, TMEM145, TMEM256, NCAPD3, CENPM, IGDCC4, MED12, NELL2, CYTL1, PRKAR2B, FBXL20, JUN, KCNA1, SDAD1, CAMK2N2, NXN, LAYN, ZNF746, ZFP14, TMCO6, PXDN, NISCH, ZNF404, CMTM7, CALY, PVALB, SLC32A1, SEZ6L2, MYT1L, RSRP1, GRIA3, ZFPM2, PASK, C2CD2L, SERPINI1, SLC22A14, ZCCHC8, DMXL2, ITGBL1, MAPK12, UBQLN2, CDO1, TUSC3, CNNM4, ZFP69, CCDC112, PIK3C2B, CNTNAP1, WSCD1, IMMP1L, LGR6, SNAP25, FNBP1L, SLC16A6, GPRC5C, RAB33A, RALGPS2, HOXB4, BCL11A, MEOX2, ZNF691, KPNA2, VCAN, PDCL2, ATXN2, FZD2, ATL2, ZDHHC16, H2BC1, TRNT1, DLGAP1, ASRGL1, EN2, AIF1, NCAPG, GDAP1L1, P3H4, ZBTB18, MTTP, FOXS1, MIB2, TUBE1, CBX6, TUBA4A, ZNF485, DLGAP3, FOXO1, SOX8, MAOB, LMTK1, RPGRIP1L, TRAPPC12, NDP, NPTX1, MMP2, SPEM2, PLCB4, UHRF2, DRAXIN, LY6H, LTA4H, PIGF, CDH8, TOP2B, GLB1L2, THSD7A, TPM2, NARS1, PLEKHH1, PCLO, CPEB4, RAG2, BMP7, CFDP1, POMGNT2, ARMCX3, RUBCNL, RSPH4A, FRAS1, FAM234B, SCML2, CLIP2, YARS1, EPHB6, RPRD2, ARC, LRRTM1, ANKRD27, EPC2, IRS1, MNT, MGP, NUDT16L1, PHYHIPL, HEATR3, LMAN2L, PYCR1, RASEF, NR4A2, TXLNB, WDSUB1, ZNF177, TAOK3, STAMBPL1, KHDC4, ADAMTS18, GRIA2, SPIN4, DLG2, KCNK12, MEST, CACNG3, ZNF630, PACC1, BCAR3, RORA, GEMIN5, SLCO4C1, NHS, LRRN1, SLC35F1, NSF, INVS, ASCL1, SNORC, INTS6, IARS1, MUS81, PXMP2, PFAS, HECTD4, NXPH1, FBXO33, NKRF, NCKIPSD, ZFC3H1, CEP83, MED25, POLB, DYNLL1, RASGRP1, CACNG2, MBD6, ATOH7, ATP5PF, CREB3L4, UBP1, WDR12, ADGRB2, VPS16, NRBP2, PHGDH, PREB, CAMTA1, CYP2R1, LOC730098, THAP8, FXR2, TCEAL2, THRA, SLC35E2B, NXF1, RIPPLY2, BRINP3, DYNLL2, ZNF594, CALM2, ELP1, ABHD6, NBEA, RBM5

Column: Table1.XLSX-GSE180687-GSE180687-R-up
Caption: Click here for additional data file
Genes (704): FLT1, PRG4, CTNNA1, GRK5, TLCD2, FABP7, BAD, RRBP1, TCN2, CHD1, RHOC, ZFAND5, PLEK, CALU, METTL6, MARCKSL1, MERTK, GCLM, MYADM, CGRRF1, CTSD, KDR, LRRFIP2, CNPY4, SMPDL3A, FZD1, NAV1, CITED2, COTL1, PTGS2, EIF4EBP1, MEF2A, ARL1, TLR2, CLN8, CDKN1A, SFXN3, COQ10B, NEDD9, EFNB2, YIPF5, STX3, RAB11FIP1, GOLM1, TRIM27, FOLR2, FTH1, AGMO, CD109, CCL24, ITGB2, CLEC1A, CARHSP1, DNASE1L1, NUCB2, EXT2, GAB2, PLP2, ACSL1, PPM1A, EMILIN1, HEXIM1, TIFA, MTMR10, CNPPD1, TNIP2, WDR45B, INTS12, IDH1, EMC7, ROBO4, ALDOC, TMEM87B, PDCD6, ID2, NAPG, RNF38, ADAM8, TFEC, APLP2, PRELID1, OAT, ADSS2, SUMO3, STAM2, ATP6V0C, UFM1, IL1A, NUP50, GAS2L3, PDLIM2, EGLN3, STAU1, ATP6V1A, PRDX6, CSF1R, TOM1, GM2A, PICALM, SLC7A11, LTBP1, IL6, NT5E, EIF5, CCL4, SERTAD2, C5AR1, CRYZ, GAPDH, CD5L, FGFR1, FAM135A, AHNAK, NPC1, GLS, SNX7, CD14, RASSF8, YWHAB, KDELR1, WDFY3, YPEL5, CD9, CD302, LDHA, DNAJB4, RRAGC, CSRNP2, ALOX15, SLC2A1, LRRC59, GBE1, DPAGT1, RAB5A, CP, APH1B, MTHFR, ITGB5, HBP1, KIF13A, VSIG4, HSPA4L, VAMP8, C3AR1, SCAMP5, C1QC, MOSPD1, UNC45B, ATP6V1G1, ATP6V1H, ARCN1, GCH1, SIRPA, CNIH1, EXTL2, SLC22A4, KLF6, CLEC4D, SURF4, SAP30, SGMS1, GATM, TOPORS, BST1, PYGL, IL13RA1, CCDC71L, SOD2, MAP7D1, AKAP12, PLOD1, HSD3B7, MYO1B, FECH, NOTCH2, TMEM43, RBPMS, RNF19B, GRN, CBR3, ANGPTL2, UBE2F, PROS1, ALDOA, PDLIM7, DHRS7, MCFD2, WSB1, TGM2, SUCO, SEC22B, ARF4, GLMP, DNAJB6, MBNL2, WIPI2, F10, APOE, PCBP2, CLEC7A, LRRC8A, SCAMP1, FAM20C, ADH1A, EDNRB, SLC44A1, PRXL2B, PLOD2, ECI2, INSIG1, TGFBI, LDLRAD4, ATRNL1, PLA2G7, CEP19, IFNAR2, SLK, SEH1L, SLC48A1, FGD6, ATXN1, TSPAN31, FPR1, LYVE1, RAB31, KMT5A, CALML4, IFT57, FPR2, DRAM1, SDC4, KLHL9, AGA, MAPKAPK2, SRGN, ABHD5, PSMA6, PIGQ, LIPA, CTTNBP2NL, ACAA2, LBP, CCRL2, SNAPC2, ZWINT, TREM1, EDN1, ARSA, GOLPH3, PF4, ZMIZ1, IGSF8, EMP3, FBXL20, SLC6A6, CD47, RIT1, PAQR7, SLC39A1, LRP1, TOR1AIP2, CTSS, LRG1, SLC25A30, SENP2, MGLL, RUNX1, LAMP1, LAMP2, CDH5, F5, SCD5, CTSB, NFKBIA, P4HA1, GRINA, BNIP3, KLF9, HMOX1, CHMP2B, FBXO30, METTL9, NFKBIZ, AKT1, ADAMTSL5, PAPSS2, PTPN12, ATP1B3, MGST1, F7, PER2, POLR1D, CHMP1B, HERPUD2, FNIP1, ASPA, SLC6A8, ITM2B, SELENOP, RIOK3, MCL1, CYBB, LIMS1, NFE2L2, TIMD4, SNX24, AK1, OLR1, B4GALT1, ESAM, PTGES, EEIG2, PRDX5, ANXA4, ANKRD33B, JAG1, ARHGEF12, CXCL2, DPYSL2, DBP, SCARB2, VAMP3, AGPAT5, PPP1R2, RXRA, DHDH, PPP1R15B, CERS6, ZFAND3, ST13, MARCO, GLUD1, FNIP2, NINJ1, ACOD1, TMED7, CLSTN1, PGAM1, TUBB, PLPP3, PTPRB, RNF149, PSEN1, ITGA5, EMCN, TUBB6, PLEKHF2, SLC10A6, TAGLN2, PEPD, PDK1, MAP2K1, PLCB1, GLB1, TBC1D9B, NDEL1, ITGB1, PLIN2, RARS1, BACH1, RXYLT1, SPP1, HEXB, NDRG1, GLUL, FEM1B, SIN3B, PTPRE, CPD, TBC1D22A, NCF2, IPMK, CD244, LEPR, ARG1, GADD45B, AIFM2, NFIC, MAFF, APPL2, CD38, AP2A2, MAPRE2, ARL8B, RNF128, CLP1, GPX1, SORD, IFITM2, CFLAR, CD44, CHIC2, EPAS1, TPI1, SAMD8, TXN, CYTH3, TRIM16, DMXL2, FKBP1A, SOX17, ACLY, SELENBP1, RHOA, PLVAP, STK3, ARL6, ARSB, CSPG4, CRYL1, STAB1, CFP, GNAI3, RAB6A, SERPINB2, SMURF1, SPSB4, SLC16A10, ERO1A, ZFAND2A, CH25H, ADGRE1, GNA13, ITGAM, NFAT5, SLC7A2, HTRA3, PTTG1IP, LTBP3, GSTO1, PID1, HDLBP, SMPDL3B, RND3, CFH, ECM1, PROK2, MCEMP1, CCNY, GAA, PSMD8, TMEM41B, CXCL12, VDAC1, GLRX, RAB10, FXYD5, YKT6, RAP2B, LASP1, OTUD1, ACER2, MAP3K2, TM9SF2, ULK1, RBMS2, DAPK1, MYD88, HSPA8, ADGB, GPRC5B, ICAM2, DNAJA2, FAM162A, ABI1, SERTAD1, AP3S1, SERINC1, TIPARP, CFB, LHFPL2, CDK5R1, LYPLAL1, TXNRD1, CD68, MPP1, CASP4, CNDP2, TALDO1, SSR3, DSTN, STX18, TRAF6, CAPG, NPEPPS, ZC3H12C, TMEM106C, NAGLU, CYB5R1, BMPR1A, CEBPA, UGP2, RIPK2, PNP, SCARA5, PGM2, RASA4, AMPD3, SMIM3, SDCBP, ING2, CDC42BPG, HIPK1, ALOX5, ABI2, CXCL14, PHLDA1, SGK1, UBE2R2, FAM234A, BHLHE40, CYB5R3, FNDC3B, PTGR1, BTG1, APOC2, UBAP1, YWHAZ, TSPO, PIK3CB, TMCC1, ADIPOR1, YPEL2, ZYX, GDE1, HIPK3, ABCC5, SLC20A1, CHST1, PLXDC2, TOLLIP, EVI5, CYYR1, TPP2, TEX261, TMEM106A, CEACAM1, BMP2K, KREMEN1, EGLN1, SKIL, GSR, OSGIN2, TMED4, SERPINB8, PTPRA, FNBP1L, OASL, FAM91A1, SELP, TMEM141, SPATA13, ZEB2, CXCL3, CCDC86, FCGR2B, TM2D2, SOX7, MARVELD1, FCGRT, ANXA3, LAPTM4A, FN1, SDC3, MITF, ITGA6, RGCC, CTSC, TSPAN4, MTPN, CDC42, CAV2, SOCS3, IGSF6, EMC3, GYG1, APP, PELI1, TBPL1, EMILIN2, FLNB, HSD17B12, PLTP, ALOX5AP, CD24, FAM20A, ENO1, SLPI, CD36, HIGD1A, CTBP2, ARHGAP31, GABARAP, TMEM38B, PILRA, UBA5, SH3BGRL, PGK1, RAB11FIP5, NPTN, FUCA1, GHDC, SH3TC1, MMRN2, IL10, FBXL17, NDFIP2, PLA2G4A, WSB2, LRPAP1, ZFP36L2, BCL10, VHL, ATP7A, PLS3, LEPROT, CDK8, CLEC4E, F3, GAS7, LPCAT3, C1QA, RELL1, MDM2, ARRDC4, GDA, DENR, SLC36A4, PBX3, PFKL, B3GNT2, NPC2, BMP2, CREG1, TMED3, ICAM1, GFRA2, RORA, RAP1B, PLK2, OSM, HK1, STX7, P4HB, SQOR, SEC14L1, PCYOX1, C1QB, EXT1, SASH1, DSE, CAPZA2, CCL3, DERL1, CDK14, FBXW11, PGD, COLEC12, RGS1, S100A10, RTN4, RBM7, KCTD6, ANXA7, VCAN, CD81, CCNG2, TBXAS1, STOM, CRTAP, PRKCD, TMEM50A, ATXN10, MSR1, LGMN, MAPK6, CCR2, TIMP2, DSTYK, CTSA, CNOT7, CRYBG3, PKM, TEX264, SNX10, RAI14, FMNL2, FCER1G, NAXE, LONRF3, CWC25, GLA, CD53, AK4, ABL2, HCAR2, PI4K2B, CTSL, MMP12, SQSTM1, BASP1, BLTP3A, HSPA5, SLC66A2

Column: Table1.XLSX-GSE180687-GSE180687-R-down
Caption: Click here for additional data file
Genes (198): MYCBP, VPS72, SLC16A1, POLR3K, FANCL, ZNF148, FANCF, TDRD5, SENP5, SIPA1L1, LYSMD4, ZBTB40, GOLGA1, SF3B6, STAM2, PALB2, GEMIN7, RASSF2, LSM12, MTMR4, GEMIN5, RBM33, MROH1, IRF3, KBTBD8, PYURF, IRF2BP1, CDK7, NOXO1, ZFP30, VPS29, APEX1, PARP8, CPSF2, CYLD, DDX18, SENP1, CAPN15, WAPL, PIGF, PNISR, NDUFV2, FBXO31, DNAJC27, CCDC88C, RAMP1, HNRNPUL2, GINS3, PURA, CXXC5, ST3GAL6, PRP4K, RAD51C, POLG2, RIF1, CD8B, IVD, TELO2, BYSL, SPP2, EP300, CCSAP, GSPT2, BCL7C, OTUD5, WWC1, FCSK, SAT2, PKP3, UBAP2L, NPHP4, RPL37, CHCHD10, RALGAPA1, PPHLN1, NFATC2, METTL22, DDX50, NT5C3B, CHCHD4, PCDH15, CHD6, VRK1, TENM2, RNASEH2C, PARP6, HELZ, PMS2, EYA3, GPATCH4, TEX10, SNRPG, BCL11A, CEP97, VSIG2, TTC5, TONSL, RWDD4, LRRC14, KAT6A, TOMM7, MRPL35, DCUN1D4, ZBTB10, MEF2B, LZTFL1, TIMM10, KAT2B, TYW3, PNKD, TNRC18, SP4, KLK1, MPHOSPH9, CNOT2, TNRC6A, DOCK2, HIVEP2, PPARGC1A, METTL3, BANF1, MECP2, RPAP1, UBA6, HNRNPA2B1, KMT2D, CDC40, GTPBP2, POGK, TTC32, PANK2, OGFOD1, SLC25A19, PSME3, ITK, NPTX1, SASS6, LTBP1, ANP32A, BHLHA15, SLAIN1, ADAMDEC1, CHD4, RFX3, SRCAP, ARID1A, CDC25A, SLAMF1, NUP35, DTYMK, PPP1R2, LUC7L3, ABCF3, DICER1, MTF2, PSMB3, SLC4A1AP, AHSA1, MBD6, WDR20, PPARGC1B, TTLL5, PATZ1, BEX3, SLC38A9, RTN4RL1, CUL2, DENND1C, EME2, SPECC1L, INO80B, NUP43, AP5B1, TECPR2, MED24, NPNT, MMAB, CYFIP2, SLC12A3, ZBTB44, LRBA, SLCO3A1, GPCPD1, SGF29, AMBRA1, NAA35, CHCHD1, KLHDC4, ZNRD2, SNX33, ZBTB20, GIGYF2, DHX30, GCNT2, SNRPD3, SERP1, POP1, GABPB1

Column: Table1.XLSX-GSE26644-GSE26644-R-up
Caption: Click here for additional data file
Genes (185): CAMTA1, EIF3F, CCL27, KLF13, VTCN1, ABCA3, EMP1, DSC2, NOG, IFRD2, KRTAP21-2, PRIM1, UGCG, BRK1, FOS, CGNL1, SAP30, OTOP2, ID2, KRTAP7-1, MGP, NCALD, GTF2IRD2, MYL1, PMP22, RIPK4, GNMT, RC3H2, GALK1, COL1A2, SRD5A1, TCEAL3, ADM, DIPK1C, MIX23, KRT6B, LGALS7B, ZNF581, KRT5, FBLN7, BID, RNMT, TLK2, PPP1R1B, BBOX1, EIF1B, HEBP1, INSIG1, MACROD1, FAM13A, NEB, EGR3, TECR, COL6A1, DDX5, ALG13, TFAP2B, MT1X, MYH4, ANG, FAP, S100A7, KRT16, LMNA, SUB1, ATP5F1C, CD36, DIAPH3, CNKSR3, IMPDH2, BGN, ANKRD37, CA2, ALDH3B2, SYN1, TAF15, DENND11, DBNDD2, PJA1, MYCN, RYR3, RNASE4, NFIB, FABP6, RAP2A, BNIP3L, GPC6, GJB6, PCM1, OLFM4, LY6D, TMEM60, CYP1B1, UBE2Q2, MXRA7, A2M, PFKL, P4HA1, DIAPH2, DPYSL2, HSPA2, EFNB2, FERMT2, RALA, FTH1, LGALS7, EVI2A, UXT, DOCK11, TRIM2, ACTA2, UHMK1, DEXI, FABP5, CXADR, SMG6, NOS3, TMEM45A, KLHL28, BCL11A, MB, UNC5A, COXFA4L2, S100A4, ZNF385A, PPP2R3C, RERG, DACH1, NMT2, CRIP2, MGST3, FOXQ1, AKAP12, MTFP1, DYM, ZNF22, INHBB, S100P, TSC22D3, MRPL23, CA9, LIMCH1, EIF4G2, GPI, PPP1CB, MEX3C, ARL4A, RPS3, APOC1, PLIN2, SLC25A5, CACNA1H, RAB27B, S100A7A, MEIOB, CCT3, ABI1, CSTF3, NFIL3, PRPSAP2, CRIP1, PIK3R1, VPS26C, LIX1L, GABRP, HTRA1, SNX8, ZNF395, PI3, ATP2A1, BMAL1, FLRT3, SUSD4, CALM2, IRS2, TAF1D, C12orf57, EEIG2, IGFBP3, PAM, CPA4, DSG3, CHPT1, FAM171A1, POMZP3

Column: Table1.XLSX-GSE26644-GSE26644-R-down
Caption: Click here for additional data file
Genes (239): SLC47A2, MZF1, KAT2A, GPX2, RBM14, SDAD1, CTSH, VANGL2, RBM47, DGKA, DKK1, CHTF18, IFI35, IRF9, CX3CL1, MMP1, PAK6, QTRT1, TACSTD2, GSDMB, PGLYRP4, UNC13D, KLK6, SP110, HELZ2, PSRC1, SLC35F3, AMTN, DST, ISG15, LRG1, STAT1, NRDE2, LTB, SLC2A8, HDAC1, MT2A, TENT5C, IL4R, AGRN, ASB3, CDH1, SERINC2, CALR, ZC3H12A, MMP28, PGGHG, ATP6V0C, COL17A1, MSH3, HPCAL4, TFAP2A, ANKRD13D, PROM2, CHKB, ABCC5, REC8, GALNT6, LPAR1, SLC43A2, ZSCAN4, CCS, PLS3, DCAF13, SFN, MYO1B, CDAN1, ACAD11, MACROH2A1, ATOSB, P2RY6, CROT, TNFRSF21, FLRT2, SLC36A1, CEMIP, MED15, TRIM8, MMP10, HAS3, APLP2, ST14, RPS6KB2, CST6, MICALL2, PIK3IP1, RHOB, A4GALT, GALNT2, GPR68, CXCL11, TNC, MUC1, CTSV, LENG8, SAT1, ZNF493, POP1, LAMB1, HERC5, GRB7, ZDHHC11, JAG2, GBP3, TMPRSS6, SLC25A28, LAMA3, ROCK2, PLXNA3, CD14, COL7A1, LIME1, PARP9, RAD9A, IFI44L, CCL5, EXOG, PRSS22, G6PD, RSRP1, TRAPPC14, PHLDB1, SAMD9, SIRPA, PXN, MMP13, SEMA3C, PLXNA1, CNGB1, HCAR1, CD276, C6orf62, PLAU, PLA2G4C, MIER2, N4BP2L2, CSNK1E, HLA-F, GSTM1, SLC20A2, MAPK13, RASD1, ABCB9, MT1E, HLA-G, XAF1, ITGA6, SUSD6, PLLP, BST2, STOM, EPSTI1, CHAF1A, LAMA5, MX1, CYP27B1, PSTPIP2, MX2, TUBGCP6, SHFL, G0S2, STAT2, SSH3, PARP12, LTB4R, FUT3, NPIPA1, CENPT, INA, EIF2AK2, NXN, ITGB4, SMPX, IFI44, ATP2A3, LAMP2, TMEM138, FOXA2, DHRS1, SNRPN, NUAK2, CTC1, HFE, PIF1, CPE, GSDMD, CEMIP2, RHBDD1, ADIRF, SH3TC1, DNMT3B, CXCL10, SRC, NEK6, LCP1, PLXNB1, S100A13, BOLA2, MPRIP, KRT7, SACK1H, SLC20A1, FBXL6, CCDC24, SPDEF, PC, LAMP1, SLITRK6, SLC4A11, TMC4, GSTM2, HTR3A, OAS2, CLSTN1, BRCA1, CKB, SAP30L, ITGA3, CFH, CDH3, ATP2A2, MST1R, PTGFRN, SGSH, TMEM154, ANKRD33, INAVA, ALCAM, LFNG, PLXNB3, OASL, CYSRT1, SYNJ2BP, COL4A6, GSDME, HMGN3, CDS1, MPZL2, PCED1B
